Paper: PMC13542418
Gene lists read by software from the paper's tables and supplementary files (Rummagene). Names were converted to human gene symbols, whatever the organism studied; row order is not kept.

Column: v1.xml-TABLE_1-Defects_in_components_of_the_core_NMD_complex_NMDopathies
Genes (15): UPF2 NOVA2 ARGLU1 SYNGAP1 ROBO3 SMG9 SMG8 SRRM2 PTBP2 SMG5 UPF3B SRSF1 SRRM4 RBM8A SCN1A

Column: v1.xml-TABLE_2-Pathogenic_mechanisms
Genes (6): NAA15 CASK KDM5C WDR26 SHANK1 ASXL2
